Source: Rummagene, which extracts columns of genes from supplementary tables. Genes are given as human symbols even where the study used another organism, and not in the table's order.

Genes (56): ABHD5, ATP11C, BTG3, CD47, CDC20, CDT1, CES3, CR1, CYP27A1, DENND11, DENND5B, DNAAF11, ELAPOR1, FCRL6, FOLR3, GALM, GOLIM4, GZMH, HIPK2, IFNG, IL1R2, KRT23, LCN2, MACF1, MYOF, NECAB2, NKG7, NUCKS1, NUSAP1, PI3, POGLUT3, PRSS23, PTGDR, PTGR2, PTGR3, PUS7, RAX2, RHBDL2, S100P, S1PR5, SLC5A8, SNAP23, SYNGR1, TAF1D, TAP2, TGFA, TGFB1I1, TIAM1, TK1, TMEM106A, TUBB6, VPREB1, WLS, ZNF557, ZNF682, ZNF683
Column: Table1.docx-1-Common
Caption: on blood samples from persistently, transiently and non-H. pylori infected children (O'Ryan et al., **2**)  Click here for additional data file

Paper: PMC5056170
